Paper: PMC3035791
Source: Rummagene, which extracts columns of genes from supplementary tables. Genes are given as human symbols even where the study used another organism, and not in the table's order.

Column: 251_2010_Article_497.nxml--Gene
Caption: found otherwise. An additional 130 peptides were found for subset 3 and an additional **4**  Exclusive peptides with selected info from the HSPVdb. Peptides are either in frame (y) or in an ARF (n). The position of a SNP is indicated in the column SNP. In addition, the heterozygosity and NetMHC score is givenFLJ20184SEBOXC15orf29PPP1R3BAPOBEC3FTLR10ANKRD17CYB5R1
Genes (7): ANKRD17 APOBEC3F CYB5R1 KATNBL1 PPP1R3B SEBOX TLR10
